Source: Rummagene, which extracts columns of genes from supplementary tables. Genes are given as human symbols even where the study used another organism, and not in the table's order.

Genes (77): ACTA2, ACTG2, ACTN1, ADAM12, AMIGO2, BGN, BHLHE40, CAP1, CCN2, CDKN2B, CNN1, CNN3, COL16A1, COL4A1, COL4A2, COMP, CSRP1, CTHRC1, CTPS1, DNAJB9, ELN, F3, FERMT2, FHL3, FSTL3, GADD45B, GALNT10, GLIPR1, GLIPR2, HIF1A, HSPA13, HSPB1, HYOU1, IER3, IL11, ITGA11, ITGA5, JUNB, KRT7, LMCD1, LOX, LRRC59, LTBP2, MANF, MFAP2, MICAL2, MRAS, MSN, MTHFD2, NEK7, NME1, NPTN, PALLD, PFKP, PLOD2, RCN3, SEMA7A, SERPINE1, SERPINE2, SH3PXD2A, SLC7A5, SPARC, SSR3, TAGLN, TGFB1, TGFBI, THBS2, TIMP3, TNC, TNFAIP6, TNFRSF12A, TNS1, TPM1, TSPAN2, UAP1, VASP, VCAN
Column: 41467_2020_19408_MOESM8_ESM.xlsx-Figure_5-Figure_5f_Fibroblast_72-h_CTG_cell_viability_assay__change_in_cell_viability_of_untreated_averaged

Genes (515): ABCD2, ABI3, ACAP1, ACP5, ADA2, ADAM19, ADAMDEC1, ADGRG5, ADORA3, ADRB2, AGAP2, AIF1, AIM2, AKNA, ALLC, ALOX5AP, ANKRD44, AOAH, APBB1IP, APOBEC3H, APOBR, APOC1, APOE, APOL3, APOL6, ARHGAP15, ARHGAP30, ARHGAP45, ARHGAP9, ARHGDIB, ARMCX6, ARRB2, ARRDC5, ASTN1, ATP2A3, ATRNL1, B2M, BAMBI, BATF, BCL11B, BCL2A1, BFSP2, BIN2, BLOC1S2, BMP2K, BMP4, BTK, BTN3A1, BTN3A2, BTN3A3, C1QA, C1QB, C1QC, C1orf162, C2, C3AR1, CALHM6, CAPNS2, CARD16, CASP1, CASR, CCDC74B, CCDC88B, CCL11, CCL4, CCL5, CCM2, CCR1, CCR2, CCR4, CCR5, CCR7, CCRL2, CD163, CD180, CD2, CD226, CD244, CD247, CD274, CD28, CD300A, CD300C, CD300LF, CD33, CD38, CD3D, CD3E, CD3G, CD4, CD40LG, CD48, CD52, CD53, CD6, CD68, CD69, CD7, CD72, CD74, CD79A, CD79B, CD80, CD84, CD86, CD8A, CD8B, CD96, CETP, CIITA, CLEC12A, CLEC4A, CLEC7A, CLNK, CMIP, CMKLR1, CMPK2, COLEC11, CORO1A, CRTAM, CSF1R, CSF2RB, CST7, CTLA4, CTSS, CTSW, CXCL10, CXCL11, CXCL13, CXCL9, CXCR6, CXorf65, CYB5D1, CYBB, CYSLTR1, CYTH1, CYTH4, DAPP1, DEF6, DNAAF8, DNAJC5B, DOCK2, DOK2, DPYD, DTX3, DTX3L, EAF2, EDN3, EFCC1, EFNA4, EMB, EMP3, EOMES, EPSTI1, ETV7, EVI2B, FAM78A, FAP, FASLG, FCER1G, FCGR2A, FCGR2B, FCGR3A, FCMR, FCRL1, FCRL2, FCRL3, FCRL5, FERMT3, FFAR4, FGD2, FGFR4, FGR, FLI1, FLT3LG, FMNL1, FNTB, FOXP3, FPR3, FREM2, FXN, FYB1, GAB3, GBP1, GBP2, GBP4, GBP5, GCH1, GFI1, GIMAP1, GIMAP1-GIMAP5, GIMAP2, GIMAP4, GIMAP5, GIMAP6, GIMAP7, GIMAP8, GMFG, GNGT2, GNLY, GPR174, GPR65, GPX2, GRAP2, GZMA, GZMB, GZMH, GZMK, H2AC15, HAVCR2, HCK, HCST, HK3, HLA-A, HLA-DMA, HLA-DOB, HLA-DQA1, HLA-DQB2, HLA-DRB1, HLA-F, HTRA4, ICAM1, ICAM3, ICOS, IFI30, IFIH1, IFIT3, IFNG, IGFLR1, IGLL5, IKZF1, IKZF3, IL10RA, IL12RB1, IL15, IL15RA, IL16, IL18RAP, IL21R, IL24, IL2RA, IL2RB, IL2RG, IL7R, INHBA, INPP5D, INSYN2B, IRF1, IRF4, IRF8, ITGA4, ITGAE, ITGAL, ITGAM, ITGAX, ITGB2, ITK, JAK3, JAKMIP1, JAML, JCHAIN, KBTBD8, KCNA3, KCNAB2, KLHDC8A, KLHL6, KLRC1, KLRC2, KLRC3, KLRC4, KLRD1, KLRK1, KRT10, LAG3, LAIR1, LAMP3, LAP3, LAPTM5, LAT2, LAX1, LCK, LCP1, LCP2, LGALS4, LILRA4, LILRB1, LILRB3, LILRB4, LIMD2, LPXN, LRRC18, LRRC25, LRRTM3, LSP1, LST1, LTB, LY9, LYZ, MAFB, MAP4K1, MARCHF1, MCOLN2, MCUB, MEFV, MICAL1, MLKL, MMP9, MNDA, MPEG1, MPHOSPH6, MPLKIP, MS4A1, MS4A14, MS4A6A, MS4A7, MSR1, MTHFD2, MX1, MYO1A, MYO1F, MYO1G, MZB1, NCF1, NCF2, NCF4, NCKAP1L, NCR1, NFAM1, NKG7, NLRC3, NLRC5, NME9, NMI, NOD2, NPHP1, NPL, NR3C1, NTM, OAS1, OAS2, OASL, OLR1, OTULINL, P2RX5, P2RX7, P2RY10, P2RY13, PAQR3, PARP12, PARP14, PARP15, PARP9, PATL2, PAX5, PCSK6, PDCD1, PDCD1LG2, PDE4B, PIK3AP1, PIK3CD, PIK3CG, PIK3R5, PIM2, PLA2G2D, PLAAT4, PLCB2, PLEK, PLEKHO2, PLSCR2, PLXNC1, POU2AF1, PPP1R16B, PRDM1, PRF1, PRKCB, PRRT1, PSMB10, PSMB8, PSMB9, PSTPIP1, PTCH1, PTCH2, PTGER4, PTPN22, PTPN7, PTPRC, PTPRCAP, PTPRE, PYHIN1, QSOX1, RAC2, RASAL3, RASGRP3, RASSF4, RCN3, RCSD1, RELT, RGS1, RHOH, RHOQ, RIPK1, RNASE6, RNF166, RPL41, RSAD2, RTL8A, SAMD3, SAMD9, SAMD9L, SAMHD1, SAMSN1, SASH3, SCML4, SDS, SELL, SELPLG, SEMA4G, SEPTIN1, SFMBT2, SGK2, SGTB, SH2D1A, SH2D2A, SHISA6, SIGLEC10, SIGLEC14, SIGLEC7, SIGLEC9, SIRPB2, SIRPG, SIT1, SLA, SLA2, SLAMF1, SLAMF6, SLAMF7, SLAMF8, SLC15A3, SLC31A2, SLC37A2, SLC3A1, SLC4A4, SLC7A7, SLCO2B1, SLFN12L, SMTNL1, SP140, SPI1, SPN, SRGN, ST8SIA4, STAP1, STAT1, STAT4, STK10, STK4, STX11, SULF1, SULT1C4, TAGAP, TAP1, TAP2, TAPBP, TASL, TBX21, TBXAS1, TDO2, TESPA1, TFEC, THEMIS, TIGIT, TLR10, TLR2, TLR6, TMC8, TMEM156, TNFAIP8, TNFRSF13B, TNFRSF1B, TNFRSF8, TNFRSF9, TNFSF13B, TNIP3, TRAF1, TRAF3IP3, TRAT1, TRIM14, TRPM2, TTC24, TYROBP, UBASH3A, UBD, UBE2L6, UGT1A3, UGT1A5, UGT1A6, UNC80, VAMP5, VNN2, VSTM4, WAS, WDFY4, WFDC1, WIPF1, WNT5A, ZAP70, ZBP1, ZC3H12D, ZCCHC24, ZNF174, ZNF572, ZNF683, ZNF80, ZNF831, ZSWIM5
Column: 41467_2020_19408_MOESM4_ESM.xlsx-Supplementary_Data_1-Unnamed_9; 41467_2020_19408_MOESM4_ESM.xlsx-Supplementary_Data_1-Unnamed_11
Caption: Supplementary Data 1

Paper: PMC7642433
